Paper: PMC8339749
Gene lists read by software from the paper's tables and supplementary files (Rummagene). Names were converted to human gene symbols, whatever the organism studied; row order is not kept.

Column: jtd-13-07-4008.nxml--Affected_genes
Caption: gene, which was related to neural crest migration. Detailed site-based information is shown in **Table 3**  Detailed list of identified variants in patients with mutations of panel genesFBN1MYH11MYLKCOL5A1ELNACTA2COL1A2FBN2PLOD3COL1A1COL3A1EFEMP2TGFBR1TGFBR2COL5A2FLNANOTCH1PLOD1TGFB3
Genes (19): ACTA2, COL1A1, COL1A2, COL3A1, COL5A1, COL5A2, EFEMP2, ELN, FBN1, FBN2, FLNA, MYH11, MYLK, NOTCH1, PLOD1, PLOD3, TGFB3, TGFBR1, TGFBR2
